Paper: PMC11774383
Source: Rummagene, which extracts columns of genes from supplementary tables. Genes are given as human symbols even where the study used another organism, and not in the table's order.

Column: pone.0317921.s002.xlsx-12_hpi-Unnamed_1
Genes (7): CACNA1A, CCR1, EYA2, KLRD1, MTMR7, PDCD1LG2, SNAP25

Column: pone.0317921.s002.xlsx-12_hpi-Unnamed_3
Genes (8): CACNA1A, CACNA2D2, CCR1, EYA2, KLRD1, MTMR7, PDCD1LG2, SNAP25

Column: pone.0317921.s002.xlsx-24_hpi-Unnamed_4
Genes (17): ADGRG5, ARG1, CCL22, CRP, CXCL10, CXCL11, DRD1, GPR65, HLA-G, HSPA12A, IFNB1, LTK, OAS2, PLA2G7, PRG2, PRKG1, RASD1

Column: pone.0317921.s002.xlsx-48_hpi-Unnamed_4
Genes (10): CCL5, CXCL10, EIF2AK2, IFIT2, IFIT3, IFNB1, IFNL1, IFNL2, IFNL3, RIGI

Column: pone.0317921.s002.xlsx-48_hpi-Unnamed_5
Genes (11): IL1A, IL6, IRF7, ISG15, MX1, OAS1, OAS2, OAS3, RSAD2, STAT1, STAT2

Column: pone.0317921.s002.xlsx-48_hpi-Unnamed_6
Genes (11): DHX58, IFI35, IFI6, IFIT1, IFITM1, IFITM2, IFITM3, SOCS1, TAP1, TLR4, TNF

Column: pone.0317921.s002.xlsx-48_hpi-Unnamed_7
Genes (11): ATF3, CLEC7A, HSPA6, IFIH1, JUN, NFKBIA, PLA2G4C, PTX3, TNFSF10, TNFSF13B, ZBP1

Column: pone.0317921.s002.xlsx-48_hpi-Unnamed_8
Genes (11): BST2, CCL22, CCR1, CX3CL1, CXCL11, ITGAM, MMP13, NGFR, PARP10, PARP12, TNFAIP3

Column: pone.0317921.s002.xlsx-48_hpi-Unnamed_9
Genes (10): CD274, CD69, CREB5, DUSP1, GBP1, GBP4, GBP5, LCN10, PARP14, PARP9

Column: pone.0317921.s002.xlsx-48_hpi-Unnamed_10
Genes (11): DRD1, DUSP8, FZD9, LGALS9, MT2A, NLRC5, PALD1, PPM1K, RASGRP3, SP100, TNFRSF9

Column: pone.0317921.s002.xlsx-48_hpi-Unnamed_11
Genes (11): ADORA1, AHRR, CACNA2D4, FOSB, H1-4, HS3ST3B1, NPFFR2, RTEL1, TYMP, UBE2L6, USP18

Column: pone.0317921.s003.xlsx-24_hpi-Unnamed_4
Genes (25): ADGRG5, BST2, CACNA1I, CXCL10, CXCL11, DHX58, IFI6, IFIT1, IFIT2, IFIT3, IFITM1, IFNB1, IFNL3, IL12A, IRF7, ISG15, MX1, OAS1, OAS2, OAS3, PRG2, RIGI, RSAD2, USP18, ZBP1

Column: pone.0317921.s003.xlsx-48_hpi-Unnamed_5
Genes (14): IFI35, IFI6, IRF7, IRF9, ISG15, ISG20, MX1, OAS1, OAS2, OAS3, RSAD2, STAT1, STAT2, TLR3

Column: pone.0317921.s003.xlsx-48_hpi-Unnamed_6
Genes (15): CIITA, HLA-B, HLA-C, HLA-DOB, HLA-E, IFIT1, IFIT3, IFITM1, IFITM2, IFITM3, IFNB1, IRF1, PSMB8, SOCS1, TAP1

Column: pone.0317921.s003.xlsx-48_hpi-Unnamed_7
Genes (15): CASP1, CCL5, CLEC7A, DHX58, EIF2AK2, HLA-F, IFIH1, IFIT2, IL12A, IL6, NLRC5, PSMB9, RIGI, TAP2, ZBP1

Column: pone.0317921.s003.xlsx-48_hpi-Unnamed_8
Genes (15): BST2, CCR1, CD274, CRLF2, E2F2, IL15RA, IL18R1, LGALS9, PARP10, PARP12, PARP14, SERPINE1, TNFSF10, TNFSF13B, ZC3HAV1

Column: pone.0317921.s003.xlsx-48_hpi-Unnamed_9
Genes (14): ACKR4, C1R, C1S, CCL22, CFB, CX3CL1, CXCL10, CXCL11, NGFR, PARP9, PLAAT2, PLAAT4, SAA4, SERPING1

Column: pone.0317921.s003.xlsx-48_hpi-Unnamed_10
Genes (15): COL16A1, CREB5, FLT3LG, IFNL1, IL23A, KLK5, KRT6B, MMP13, PDCD1LG2, PIK3AP1, RASGRP3, TUBA1A, UBE2L6, USP18, WNT5B

Column: pone.0317921.s003.xlsx-48_hpi-Unnamed_11
Genes (15): ADGRL3, ADORA1, CELA3A, DRD1, IL22RA1, LMO2, MAP2, MYLK3, PLAC8, PML, S1PR3, SNAI1, SP100, SSTR2, TNFRSF9

Column: pone.0317921.s003.xlsx-Overlapping_Genes-24-_and_48-h_p_i
Genes (5): CXCL10, CXCL11, ISG15, RSAD2, ZBP1

Column: pone.0317921.s003.xlsx-Overlapping_Genes-Unnamed_1
Genes (5): IFIT3, IRF7, MX1, OAS3, RIGI

Column: pone.0317921.s004.xlsx-24_hpi-Unnamed_1
Genes (6): BST2, IL12A, RASD1, SCNN1B, SH3GL3, ZBP1

Column: pone.0317921.s004.xlsx-24_hpi-Unnamed_4
Genes (7): BST2, CCL22, IL12A, RASD1, SCNN1B, SH3GL3, ZBP1

Column: pone.0317921.s004.xlsx-48_hpi-Unnamed_4
Genes (12): ACKR4, CACNA1I, CACNA2D4, CCL28, CREB3L1, CXCL11, IFITM1, IFITM2, KLK5, MMP13, SOCS1, TNFSF13B

Column: pone.0317921.s004.xlsx-48_hpi-Unnamed_5
Genes (13): ATP6V1B1, BST2, CASP1, GRM2, HPX, HSPA6, LMO2, PLA1A, PTGES, RTEL1, SOX7, TERT, ZBP1
